Paper: PMC7396145
Source: Rummagene, which extracts columns of genes from supplementary tables. Genes are given as human symbols even where the study used another organism, and not in the table's order.

Column: peerj-08-9624-s005.csv--symbol
Caption: Using the DESeq2 package, 1,072 DEGs were calculated between the CIMP-H and CIMP-L samples (**Table S2**)  Differentially expressed genes between CIMP-H and CIMP-L groups  Click here for additional data file
Genes (1058): A2ML1, ABCC8, ACADL, ACP7, ACTG2, ACTL8, ADAMTS19, ADAMTS20, ADCY2, ADCYAP1R1, ADD2, ADGRG2, ADGRG4, ADGRV1, ADH7, ADRA1D, ADRA2C, ADRB3, AFP, AGBL4, AGTR1, AGTR2, AHSG, AIRE, ALB, ALDH1A2, ALOX15, ALPI, ALX1, ALX3, AMBP, AMER3, AMTN, ANKRD18B, ANKRD33, ANKRD34B, ANO3, AOX1, AP3B2, APCDD1, APOA1, APOA2, APOA4, APOA5, APOB, APOBEC2, APOC3, APOH, AQP10, ARC, ARHGAP40, ARHGEF26, ART5, AS3MT, ASB4, ASCL1, ASIC2, ASPNAT, ASTN1, ATP12A, ATP1A2, ATP4A, ATP4B, ATP6V0A4, ATRNL1, AVP, B4GALNT2, BANF2, BARHL2, BCHE, BCL2L10, BEND5, BEX1, BEX2, BHMT, BMP3, BMP7, BPIFA1, BPIFA2, BPIFB2, BPIFB3, BPIFB4, BRINP3, C12orf56, C1GALT1C1L, C1QL2, C1QL4, C3orf70, C6orf15, C6orf58, C8B, C8orf88, CA4, CABYR, CACNA1B, CACNA1I, CACNA2D2, CACNG4, CACNG6, CADM1, CADM2, CALB1, CALCA, CALML3, CALN1, CALY, CAMK2B, CAMKV, CAPN14, CAPN9, CAPSL, CARD18, CARTPT, CASQ1, CBLIF, CBS, CBY2, CCDC136, CCDC169, CCDC169-SOHLH2, CCDC185, CCK, CCKAR, CCKBR, CCNE1, CD274, CD8B2, CDH10, CDH22, CDH9, CDKN1C, CDKN2A, CECR2, CELF3, CELF4, CENPVL3, CER1, CERS1, CERS4, CES1, CETN1, CFAP20DC, CFAP90, CFAP95, CFC1, CFHR3, CFHR4, CGA, CGB2, CGB3, CHAD, CHGA, CHGB, CHIA, CHRM4, CHRNA4, CHRNB2, CHST13, CILP2, CIMAP3, CIMIP1, CLCA1, CLCA4, CLCNKA, CLCNKB, CLDN10, CLDN11, CLDN17, CLDN19, CLDN6, CLEC2L, CLGN, CLPS, CLPSL1, CLPSL2, CLVS2, CNKSR2, CNMD, CNN1, CNR1, CNR2, CNTFR, CNTN3, CNTNAP4, CNTNAP5, COL11A2, COL26A1, COL2A1, COL4A3, COL9A3, COMP, COX6A2, COX7B2, CPA1, CPA2, CPLX2, CPN1, CR2, CRABP1, CRABP2, CREB3L3, CRH, CRISP2, CRNN, CRYGD, CSAG1, CSAG2, CSAG3, CSMD1, CSN2, CST5, CST6, CT45A1, CT45A10, CT45A3, CT45A5, CT55, CTAG1A, CTAG1B, CTAG2, CTCFL, CTNND2, CTSF, CTXND1, CWH43, CXCL10, CXCL11, CXCL9, CYP17A1, CYP24A1, CYS1, DAB1, DACT2, DBX1, DCAF12L2, DCAF4L2, DCAF8L2, DCHS2, DDIT4L, DDX25, DDX53, DEFA5, DEFA6, DEFB1, DEFB126, DES, DEUP1, DGKK, DIRAS1, DLGAP1, DLGAP3, DLL3, DLX3, DLX5, DMRT3, DMRTA1, DNER, DPP10, DPP6, DPPA2, DPPA3, DPPA5, DRC1, DRD1, DRD2, DSC3, DSG1, DSPP, DTNA, DUOXA1, DUOXA2, DUSP9, EEF1A2, ELAPOR2, ENPP5, EPHA6, EPHA7, EPHA8, EPHX3, EREG, ERICH3, ERICH5, ESPNL, ESX1, ETNK2, ETNPPL, EVX1, EVX2, EZHIP, F10, F11, F2, F7, FAM131C, FAM133A, FAM135B, FAM178B, FAM181A, FAM181B, FAM184A, FAM47C, FAXC, FBN3, FBXO2, FEV, FGA, FGB, FGF13, FGF19, FGF3, FGG, FGL1, FLG2, FLNC, FMN2, FMR1NB, FOLR1, FOLR3, FOXD3, FOXE1, FOXI3, FOXL2, FOXP2, FOXR2, FREM2, FRRS1L, FSIP2, FSTL4, FSTL5, FTCD, FTHL17, FXYD2, FXYD4, FYB2, FZD10, FZD9, GABBR2, GABRA1, GABRA3, GABRA5, GABRB2, GABRG2, GABRG3, GABRQ, GABRR1, GAD2, GAGE1, GAGE10, GAGE2A, GALNT13, GALNT9, GAMT, GAST, GBP4, GBX1, GCG, GCK, GFRA1, GFRA3, GFY, GH2, GHRL, GJB6, GJB7, GKN1, GKN2, GLB1L3, GLDC, GLP1R, GLYATL1B, GNG4, GNGT1, GPAT2, GPHA2, GPR12, GPR143, GPR156, GPR15LG, GPR26, GPR27, GPR37, GPR50, GREB1L, GREM2, GRIA2, GRIN2A, GSTA2, GTSF1, GUCA2A, GUCA2B, H2BW1, HAND1, HAND2, HAP1, HCN4, HMX1, HMX2, HMX3, HOMER2, HORMAD1, HOXC12, HOXC13, HOXD1, HOXD10, HOXD11, HOXD12, HOXD13, HP, HPCAL4, HPN, HRH3, HS3ST4, HS6ST3, HSD3B1, HSD3B2, HSPB6, HSPB7, HSPB8, HTR1E, HTR2C, HTR4, IDO1, IGDCC3, IGF2, IGF2BP1, IGFALS, IGFBP1, IGFBPL1, IGSF1, IGSF10, IGSF11, IL19, IL1RAPL2, IL36A, IL36RN, INA, INHA, INSM1, IRS4, IRX3, IRX4, IRX6, ISM2, ITIH6, ITLN1, ITLN2, IVL, IZUMO2, JPH3, KANK4, KCNA1, KCNB1, KCNB2, KCNC1, KCNG1, KCNG3, KCNH2, KCNH5, KCNH6, KCNIP3, KCNJ12, KCNJ18, KCNK16, KCNK3, KCNS1, KCNV1, KCTD8, KERA, KHDRBS2, KIAA0408, KIF1A, KIF5A, KIF6, KIRREL2, KLF14, KLF15, KLHL14, KLK13, KLRG2, KRT14, KRT23, KRT31, KRT34, KRT38, KRT4, KRT40, KRT6C, KRT78, KRTAP10-4, KRTAP3-1, KRTAP4-1, KRTAP5-5, KRTDAP, L1CAM, LBP, LCT, LDB3, LDLRAD1, LECT2, LEFTY1, LGALS14, LGALS7B, LGI3, LGSN, LHFPL4, LHX5, LIN28B, LIPF, LIX1, LKAAEAR1, LMO1, LMX1A, LONRF2, LOXL4, LPA, LPAR3, LRFN2, LRP2, LRRC43, LRRIQ1, LRRN1, LRRN4, LRRTM1, LTF, LUZP4, LY6G6D, LY6G6F-LY6G6D, LY6K, LYNX1, LYPD2, LYPD8, MAB21L1, MAB21L2, MAGEA1, MAGEA10, MAGEA11, MAGEA12, MAGEA2, MAGEA2B, MAGEA3, MAGEA4, MAGEA6, MAGEA8, MAGEA9, MAGEA9B, MAGEB1, MAGEB17, MAGEB2, MAGEB6, MAGEC1, MAGEC2, MAGEC3, MAGEE2, MAL, MAMDC2, MAP7D2, MAPK4, MAPK8IP1, MARK1, MC5R, MCHR2, MCOLN3, MEI4, MGAT5B, MLF1, MLN, MLNR, MME, MOGAT1, MORN5, MRGPRE, MRGPRX3, MT3, MTUS2, MUC15, MUC21, MUC5AC, MUCL3, MYBPHL, MYEF2, MYH11, MYMK, MYO18B, MYO3A, MYOCD, MYT1, NAA11, NALF1, NALF2, NBEA, NBPF6, NCCRP1, NDNF, NDP, NEFL, NEURL1, NEUROD1, NEUROD4, NEXMIF, NGB, NHLH2, NIPAL4, NKAIN1, NKAIN3, NKD2, NKX1-2, NKX2-1, NKX2-2, NKX2-5, NKX2-8, NKX6-2, NLGN4X, NMNAT2, NOG, NOTUM, NOVA1, NPAP1, NPFFR2, NPPB, NPSR1, NPTX1, NPTXR, NPW, NPY, NPY1R, NPY2R, NR0B1, NR1H4, NR2E1, NRCAM, NRG2, NRG3, NRSN1, NRXN3, NSG2, NTRK2, NTS, NTSR1, NUPR2, OBP2B, OBSL1, OGDHL, OGN, OLIG3, ONECUT1, OPRD1, OPRK1, OR13A1, OR13H1, OR56A3, OR8A1, OR8D1, OR8G5, ORM1, ORM2, OTOG, PACSIN1, PAGE2, PAGE2B, PAGE4, PAGE5, PAH, PAK5, PANX2, PANX3, PAPPA2, PASD1, PATE1, PATE2, PAX2, PAX3, PCDH10, PCDH8, PCDH9, PCDHA1, PCDHA10, PCDHA11, PCDHA12, PCDHA13, PCDHA2, PCDHAC1, PCDHAC2, PCDHB5, PCDHB6, PCLO, PCP4, PCP4L1, PCSK1, PCSK1N, PDE9A, PDYN, PEG10, PENK, PGA3, PGA4, PGA5, PGC, PGM5, PHACTR3, PHF24, PHYHIPL, PIWIL1, PKLR, PKP1, PLA2G1B, PLA2G3, PLAAT1, PLCXD3, PLEKHG4B, PLIN4, PLPPR1, PNCK, PNMA3, PNMA5, PNMA6E, PNMA8A, PNMT, POM121L2, PON1, PON3, POPDC1, POPDC3, POU4F1, POU6F2, PPM1E, PPP1R1A, PPP1R3C, PPP2R2C, PPP4R3C, PRAME, PRDM13, PRIMA1, PRKAA2, PRL, PRLHR, PROC, PRR20G, PRR9, PRSS1, PRSS2, PRSS50, PRSS51, PRSS56, PSAPL1, PSCA, PTCHD1, PTF1A, PTPRT, PWWP3B, PYY, QPRT, RAB3B, RAB3C, RASL10B, RBFOX3, RBM20, RBM24, RBP1, RBP2, RBP4, RBPMS2, RDH12, REEP1, REG3G, RET, RFPL4B, RFX6, RGN, RGS7, RHBDL3, RHBG, RHCG, RHOXF2, RHOXF2B, RIC3, RIMS2, RIMS4, RIPPLY2, RIPPLY3, RND2, RNF182, RNF225, ROPN1B, RPRM, RPS6KA6, RPTN, RSPO4, RTL1, RUNDC3A, S100A1, S100A7, S100A7A, SACK1A, SAGE1, SALL2, SALL4, SCG3, SCGB1A1, SCGB2A1, SCGB3A1, SCGN, SCN2A, SCN3B, SCN5A, SCN7A, SCNN1G, SCRT1, SCT, SCTR, SDK2, SEC14L5, SEC14L6, SEMA3D, SEMA3E, SEMG1, SEMG2, SEPTIN14, SERPINA10, SERPINA5, SERPINA6, SERPINA7, SERPINA9, SERPINB11, SERPINB3, SERTM1, SFRP1, SFRP5, SFTPD, SH3GL2, SHISA8, SHISA9, SHISAL1, SHISAL2B, SIX2, SIX3, SLC10A4, SLC13A2, SLC13A5, SLC15A1, SLC17A8, SLC18A1, SLC18A3, SLC22A31, SLC22A8, SLC26A3, SLC27A6, SLC29A4, SLC2A4, SLC30A2, SLC30A3, SLC30A8, SLC34A2, SLC35F3, SLC38A3, SLC38A4, SLC51B, SLC5A12, SLC5A5, SLC5A7, SLC6A11, SLC6A15, SLC6A4, SLC7A10, SLC7A14, SLC7A2, SLC7A4, SLC7A9, SLC8A2, SLCO1A2, SLCO4C1, SLCO6A1, SLIT1, SLITRK3, SLURP1, SMIM10L2A, SMLR1, SMOC1, SMPX, SMTNL2, SMYD1, SNAP25, SNCAIP, SOAT2, SOHLH1, SOHLH2, SORCS3, SP9, SPAG17, SPANXB1, SPANXC, SPANXD, SPATA31A1, SPATA31A6, SPATA31E1, SPEG, SPINK4, SPINK7, SPMIP5, SPRR2A, SPRR2E, SPRR3, SPX, SRARP, SRRM4, SRSF12, SRY, SST, SSTR4, SSX1, SSX2, SSX2B, SSX4, SSX4B, ST8SIA3, STAC, STATH, STK32A, STMN2, STMND1, STRA8, STUM, STXBP5L, SULT2A1, SVOPL, SYCP2L, SYN3, SYNM, SYNPO2, SYP, SYPL2, SYT16, SYT3, SYT4, SYT5, SYT7, SYT9, TAAR1, TAC1, TACR2, TAFA4, TAGLN3, TBC1D3D, TBL1Y, TBX1, TBXT, TCEAL5, TCL1B, TDRD9, TENM1, TEX15, TEX19, TF, TFF2, TGIF2LX, THPO, TINCR, TKTL1, TLX3, TMEFF1, TMEM179, TMEM207, TMEM213, TMEM229A, TMEM252, TMEM278, TMEM35A, TMEM61, TMEM63C, TMIE, TMPRSS11A, TMPRSS11B, TMPRSS11D, TNFRSF11B, TNFSF9, TNN, TP53TG3D, TPH1, TPTE, TREML2, TRIM43, TRIM50, TRIM58, TRIM71, TRPM6, TSPYL5, TTLL7, TTR, TTYH1, TUB, TUBA3C, TUBB4A, TUNAR, UBE2U, UCHL1, UCN3, UGT2B10, UGT3A1, UNC13A, UNCX, UPK1B, UPK3A, URAD, USH1G, UTS2R, VANGL2, VAX1, VAX2, VCX, VCX2, VCX3A, VCX3B, VGLL2, VIP, VSTM2A, VSTM2B, VSTM2L, VSX1, VTN, VWA5B1, VWA5B2, VWCE, VWDE, VXN, WARS1, WASF3, WDR17, WFDC10A, WFDC2, WIF1, WNT7A, XAGE1A, XAGE1B, XAGE2, XAGE5, XIRP2, XKR7, XPNPEP2, ZAR1, ZCCHC12, ZDHHC22, ZFP42, ZG16, ZIC1, ZIC3, ZIC4, ZNF114, ZNF280A, ZNF334, ZNF492, ZNF541, ZNF648, ZNF676, ZNF683, ZNF716, ZNF727, ZNF98, ZSCAN1, ZSCAN10
